Source: Rummagene, which extracts columns of genes from supplementary tables. Genes are given as human symbols even where the study used another organism, and not in the table's order.

Genes (9): CD14, CD19, CD38, CD46, CD55, CD59, CEACAM8, GYPA, NCAM1
Column: mmc1.docx-0-Target
Caption: Supplementary Methods, Figs. S1–S10 and Tables S1–S7

Paper: PMC10320249
